Paper: PMC4750167
Gene lists read by software from the paper's tables and supplementary files (Rummagene). Names were converted to human gene symbols, whatever the organism studied; row order is not kept.

Column: 40104_2016_Article_66.nxml--Unnamed_0; 40104_2016_Article_66.nxml--Training_generation
Caption: full pedigree to correct for family relationships in ASReml. For every data set, Table **5**  Estimates of substitution effects and regression coefficients for predicting generation 8 phenotypes from training in ancestral generations (G1 to G7) for SNP rs14491030 using BayesB or a single SNP model in ASRemlEffectG1-G7G1G2G3G4G5G6G7Averaged
Genes (6): BAG6, C6orf47, CLIC1, GPANK1, MSH5, PRB3

Column: 40104_2016_Article_66.nxml--Validation_generation
Genes (5): BAG6, C6orf47, CLIC1, GPANK1, MSH5
